Paper: PMC6683119
Gene lists read by software from the paper's tables and supplementary files (Rummagene). Names were converted to human gene symbols, whatever the organism studied; row order is not kept.

Column: 41419_2019_1810_MOESM5_ESM.xlsx-Sheet1-GeneID
Caption: Ion Proton Total RNA-Seq Kit v2 (Life technologies, USA). See Supplementary Tables S2 and **S3**  Supplementary table S3
Genes (72): A2M ACACA ALPG ALPP AMMECR1 ANKRD12 ANKRD36 ASPM ATP6V1G1 ATR BRME1 BTBD3 C16orf95 CASP3 CASP8AP2 CD7 CDS1 CENPE CEP83 COBLL1 CPLANE1 CPNE3 DCN DCP2 FAM117B FHIP2A FLNC IGIP ITIH4 KANK4 KIF20B KIF4B LGSN MEX3A MMP13 MUC1 MUC16 MYB MYH8 MYT1L NCKAP5 NFATC2 PARD6B PDE1A PDE7B PDZK1 PELI1 PHIP PLEKHA2 RABL2A RFX7 RNF138 SCN1A SEC23A SEC31B SEPTIN1 SH3GL1 SHTN1 SLC12A3 SLC6A9 SORBS2 SPON2 ST8SIA4 STRBP SULT1A3 TEX15 TIPE1 TMOD2 TNFSF10 TTLL12 VIPR1 VWDE

Column: 41419_2019_1810_MOESM4_ESM.xlsx-Sheet1-GeneID
Caption: prepared using Ion Proton Total RNA-Seq Kit v2 (Life technologies, USA). See Supplementary Tables **S2**  Supplementary table S2
Genes (340): ABCC9 ACP3 ACP5 ACTG2 ADAM19 ADGRG5 ADIRF ADM ADRB2 AIM2 AKAP12 AMHR2 ANGPTL4 ANKDD1A ANKRD1 ANTXR2 ANXA10 ANXA3 AOX1 APOL1 APOL3 AQP11 ARC ARHGDIB ARID3A ARL4C ATP2A3 ATP6V0A4 ATP6V0D2 B3GNT5 BCAN BCO2 BDKRB1 BEST3 BIK BIRC7 BMPER BRSK1 C11orf96 C3AR1 CALHM5 CAPN5 CASP1 CCDC68 CCL22 CCL26 CCN1 CCN2 CCNP CCRL2 CD22 CD274 CD68 CDH15 CDK14 CDK5R2 CEACAM1 CFAP251 CFAP54 CHRM4 CHST7 CIMAP2 CLDN1 CLEC2B COL13A1 COL15A1 COL17A1 COL6A2 COL9A2 COXFA4L3 CPA2 CPA4 CPNE5 CREB3L3 CRISPLD2 CSF1 CSF2 CTSS CX3CL1 CXCL1 CXCL8 CYTH4 DAPP1 DHRS7 DHRS9 DKK1 DKK3 DMBT1 DNASE1L3 DNER DRGX DUSP5 DUSP6 DYSF ECM1 EDN1 EEPD1 EGR1 ENO2 ENTPD7 EREG EVI2B F2RL2 F3 FAM180A FAM25A FAP FBP1 FBXO16 FBXO27 FBXO32 FCMR FOSB FOSL1 FRMD3 FST FUT4 FYB1 G0S2 GBP1 GBP3 GBP5 GCNT2 GCNT3 GDF15 GEM GJA1 GJA5 GLIPR1 GPNMB GPR3 GPRC5B HAS3 HBEGF HERC5 HIVEP3 HKDC1 HMGA2 HPCAL4 HS3ST1 HSD17B14 ICAM2 IFI44 IFI44L IFIH1 IFIT1 IFIT2 IFIT3 IFNB1 IFNL1 IGFN1 IL11 IL1A IL1B IL22RA1 IL31RA IL32 IL6 IL7R INSL4 INSYN2B ISG15 ISG20 ITGA11 KCNF1 KCNJ18 KDELR3 KIAA1755 KLC3 KLF17 KLF2 KLHL30 KLHL38 KRT15 KRT75 LAMA1 LAMC2 LAPTM5 LAT2 LCP1 LDHD LIPH LMNTD1 LRRC15 LY96 LYPD3 MCC MCRIP1 MCTP1 MDFI MDGA1 MESP1 MGLL MID2 MILR1 MLC1 MMP19 MMP3 MPP4 MROH6 MUC13 MX2 MYEOV MYH15 MYLK MYOM3 NAV3 NCF2 NEURL3 NFE2L3 NFKBIE NFKBIZ NR4A1 NRIP3 NT5E NTN1 NTSR1 NUDT14 OAS1 OASL OSGIN1 PAQR5 PCDH12 PDCD1LG2 PDGFB PHF1 PHLDA1 PLAAT4 PLEKHA6 PPP1R3B PRICKLE2 PRR15 PSG1 PSG4 PSG5 PSTPIP2 PTPN22 PTPRH PTX3 RAB7B RAC2 RAET1L RBM24 RCN3 RCSD1 RELB RENBP RETREG1 RGS2 RGS4 RGS9 RIGI RIPK4 ROBO4 RRAD RSAD2 RTL9 S1PR1 SAT1 SBSN SDC4 SEMA7A SERPINB7 SERPIND1 SERPINE1 SH2D2A SH2D5 SH3TC2 SHC4 SIRPA SLC15A3 SLC16A2 SLC19A3 SLC22A3 SLC31A2 SLC45A3 SLC9A2 SLIT3 SMIM3 SOCS1 SP6 SPA17 SPINK1 SPNS3 SPOCD1 SPP1 SPTB SQOR SRGN SRMS SRRM3 SSTR1 STC1 STEAP1 STK11 STYK1 SUN3 SYNPO2L SYTL3 TBX2 TGM2 THEMIS2 TIAM2 TINAGL1 TM4SF1 TMED7-TICAM2 TMEM140 TMEM154 TMEM156 TMEM158 TMEM171 TMEM255B TMEM40 TMEM86A TNC TNFAIP3 TNFAIP6 TNFSF15 TPK1 TRAF1 TRANK1 TREM1 TRIM54 TRPA1 TRPV2 TRPV3 TSPAN10 TSPAN5 TSPAN9 TTC39A TTYH2 TUBAL3 VSIR WIPI1 WNT7B XDH XKR8 ZBTB32 ZNF114 ZNF185

Column: 41419_2019_1810_MOESM4_ESM.xlsx-Sheet1-Symbol
Caption: prepared using Ion Proton Total RNA-Seq Kit v2 (Life technologies, USA). See Supplementary Tables **S2**  Supplementary table S2
Genes (341): ABCC9 ACP3 ACP5 ACTG2 ADAM19 ADGRG5 ADIRF ADM ADRB2 AIM2 AKAP12 AMHR2 ANGPTL4 ANKDD1A ANKRD1 ANTXR2 ANXA10 ANXA3 AOX1 APOL1 APOL3 AQP11 ARC ARHGDIB ARID3A ARL4C ATP2A3 ATP6V0A4 ATP6V0D2 B3GNT5 BCAN BCO2 BDKRB1 BEST3 BIK BIRC7 BMPER BRSK1 C11orf96 C3AR1 CALHM5 CAPN5 CASP1 CCDC68 CCL22 CCL26 CCN1 CCN2 CCNP CCRL2 CD22 CD274 CD68 CDH15 CDK14 CDK5R2 CEACAM1 CFAP251 CFAP54 CHRM4 CHST7 CIMAP2 CLDN1 CLEC2B COL13A1 COL15A1 COL17A1 COL6A2 COL9A2 COXFA4L3 CPA2 CPA4 CPNE5 CREB3L3 CRISPLD2 CSF1 CSF2 CTSS CX3CL1 CXCL1 CXCL8 CYTH4 DAPP1 DHRS7 DHRS9 DKK1 DKK3 DMBT1 DNASE1L3 DNER DRGX DUSP5 DUSP6 DYSF ECM1 EDN1 EEPD1 EGR1 ENO2 ENTPD7 EREG EVI2B F2RL2 F3 FAM180A FAM25A FAP FBP1 FBXO16 FBXO27 FBXO32 FCMR FOSB FOSL1 FRMD3 FST FUT4 FYB1 G0S2 GBP1 GBP3 GBP5 GCNT2 GCNT3 GDF15 GEM GJA1 GJA5 GLIPR1 GPNMB GPR3 GPRC5B HAS3 HBEGF HERC5 HIVEP3 HKDC1 HMGA2 HPCAL4 HS3ST1 HSD17B14 ICAM2 IFI44 IFI44L IFIH1 IFIT1 IFIT2 IFIT3 IFNB1 IFNL1 IGFN1 IL11 IL1A IL1B IL22RA1 IL31RA IL32 IL6 IL7R INSL4 INSYN2B ISG15 ISG20 ITGA11 KCNF1 KCNJ18 KDELR3 KIAA1755 KLC3 KLF17 KLF2 KLHL30 KLHL38 KRT15 KRT75 LAMA1 LAMC2 LAPTM5 LAT2 LCP1 LDHD LIPH LMNTD1 LRRC15 LY96 LYPD3 MARCHF4 MCC MCRIP1 MCTP1 MDFI MDGA1 MESP1 MGLL MID2 MILR1 MLC1 MMP19 MMP3 MPP4 MROH6 MUC13 MX2 MYEOV MYH15 MYLK MYOM3 NAV3 NCF2 NEURL3 NFE2L3 NFKBIE NFKBIZ NR4A1 NRIP3 NT5E NTN1 NTSR1 NUDT14 OAS1 OASL OSGIN1 PAQR5 PCDH12 PDCD1LG2 PDGFB PHF1 PHLDA1 PLAAT4 PLEKHA6 PPP1R3B PRICKLE2 PRR15 PSG1 PSG4 PSG5 PSTPIP2 PTPN22 PTPRH PTX3 RAB7B RAC2 RAET1L RBM24 RCN3 RCSD1 RELB RENBP RETREG1 RGS2 RGS4 RGS9 RIGI RIPK4 ROBO4 RRAD RSAD2 RTL9 S1PR1 SAT1 SBSN SDC4 SEMA7A SERPINB7 SERPIND1 SERPINE1 SH2D2A SH2D5 SH3TC2 SHC4 SIRPA SLC15A3 SLC16A2 SLC19A3 SLC22A3 SLC31A2 SLC45A3 SLC9A2 SLIT3 SMIM3 SOCS1 SP6 SPA17 SPINK1 SPNS3 SPOCD1 SPP1 SPTB SQOR SRGN SRMS SRRM3 SSTR1 STC1 STEAP1 STK11 STYK1 SUN3 SYNPO2L SYTL3 TBX2 TGM2 THEMIS2 TIAM2 TINAGL1 TM4SF1 TMED7-TICAM2 TMEM140 TMEM154 TMEM156 TMEM158 TMEM171 TMEM255B TMEM40 TMEM86A TNC TNFAIP3 TNFAIP6 TNFSF15 TPK1 TRAF1 TRANK1 TREM1 TRIM54 TRPA1 TRPV2 TRPV3 TSPAN10 TSPAN5 TSPAN9 TTC39A TTYH2 TUBAL3 VSIR WIPI1 WNT7B XDH XKR8 ZBTB32 ZNF114 ZNF185
